Source: Rummagene, which extracts columns of genes from supplementary tables. Genes are given as human symbols even where the study used another organism, and not in the table's order.

Genes (1240): ABCA5, ABCC4, ABCC5, ABCF2, ABHD5, ACAA2, ACAP2, ACBD3, ACP2, ACSL5, ACTR3, ACTRT3, ADAT1, ADGRE2, ADGRF1, ADM, ADSS2, AFAP1L1, AGPAT4, AGPS, AHCTF1, AHNAK, AHSA1, AIFM1, AIMP2, AK7, ALDH6A1, ALDH8A1, ALDOA, ALDOC, ALG1, ALG13, ALKBH7, ALOX5, ALPK1, ANAPC1, ANAPC7, ANG, ANGPTL4, ANK3, ANKRA2, ANKRD12, ANKRD36B, ANKRD37, ANKRD50, ANLN, ANO1, ANO6, ANP32A, AOPEP, AP4B1, AP4S1, API5, APOBEC3G, APOLD1, APTX, ARFGAP3, ARFGEF3, ARG2, ARHGAP19, ARHGAP29, ARHGEF10, ARID3A, ARIH2, ARK2C, ARL4C, ARL5B, ARNT, ARPC5L, ARRDC3, ARTN, ASAH1, ASAP2, ASF1A, ASPH, ASPM, ATF2, ATF3, ATF7, ATOX1, ATP11B, ATP6V0A2, ATP6V0D1, ATP8B3, ATPSCKMT, ATR, AUNIP, AVPI1, B4GALT6, BACC1, BAG1, BAG2, BCCIP, BCKDHA, BCL10, BCL11A, BCL11B, BCL3, BCL6, BCS1L, BDNF, BEND3, BHLHE40, BHLHE41, BID, BIRC3, BLCAP, BMP4, BNIP3, BNIP3L, BOP1, BORCS7, BORCS8, BRWD1, BTC, BTG3, BYSL, C12orf43, C19orf25, C1orf21, C1orf216, C5orf22, C8orf33, C8orf58, CALB2, CALHM6, CALML4, CAND1, CAPS2, CARD8, CASZ1, CBFA2T2, CBLB, CCBE1, CCDC110, CCDC137, CCDC186, CCDC51, CCDC86, CCDC88A, CCDC9B, CCHCR1, CCND1, CCND3, CCNE1, CCNE2, CCNG2, CCSAP, CCT5, CD55, CD59, CDC123, CDC16, CDC25A, CDC25C, CDC6, CDCA7, CDCP1, CDK19, CDK4, CDK6, CDKN1B, CDKN1C, CDKN2B, CDKN2C, CEACAM1, CEMIP, CENPC, CENPU, CEP152, CEP44, CFAP20DC, CFAP410, CFAP96, CHAC2, CHAF1A, CHML, CHORDC1, CHRNA5, CHST6, CHURC1, CIAPIN1, CIB1, CKAP2L, CLDND1, CLGN, CLK3, CLN6, CLYBL, CMPK2, CNDP2, CNOT6L, CNOT7, CNOT8, CNTRL, COA7, COG3, COG6, COL13A1, COL4A3, COL4A4, COMMD5, CORO2A, COX11, COX7B, CPA4, CPE, CPEB2, CPM, CPT1C, CREB3L2, CREBRF, CSE1L, CSGALNACT1, CSRNP1, CSRP2, CSTF2, CSTF2T, CTBS, CTDSPL, CTDSPL2, CTNS, CTPS1, CTSC, CTTN, CUL4B, CXCL8, CXCR4, CXorf38, CYB5B, CYCS, CYREN, CYRIB, DACT1, DBP, DCAF13, DCAF4, DCAF7, DCLRE1B, DCP2, DCTN5, DCTPP1, DCUN1D3, DDB2, DDI2, DDIAS, DDIT3, DDIT4, DDIT4L, DDX10, DDX18, DDX19A, DDX20, DDX21, DDX28, DDX31, DDX49, DDX5, DDX52, DDX59, DEGS1, DEPP1, DESI1, DFFA, DFFB, DHCR24, DHPS, DHRS7B, DHX33, DHX35, DIDO1, DIP2A, DIS3L2, DLD, DMAC1, DMRT1, DNAAF2, DNAH14, DNAJA1, DNAJA4, DNAJB14, DNAJB9, DNAJC15, DNAJC19, DNAJC30, DNAJC6, DNAJC9, DNASE2B, DOCK5, DOLK, DORIP1, DPH2, DPH3, DPH7, DPP4, DPYD, DPYSL4, DRAM2, DTL, DUS1L, DUSP1, DUSP2, DUSP5, EBNA1BP2, ECHDC1, EDEM1, EEF1AKMT1, EFCAB3, EFNA2, EGFR, EGLN1, EGLN3, EHF, EIF1AX, EIF2AK1, EIF2AK3, EIF2B1, EIF3J, EIF4EBP2, EIF5B, ELAC1, ELAPOR2, ELF3, ELL2, ELMOD1, ELP2, EMC8, EMG1, EML2, EML6, ENO2, ENY2, EPB41L4A, EPHX4, EPN3, EPS15L1, EPS8, ERO1A, ERO1B, ERVMER34-1, ESCO1, ETF1, ETS1, EVA1C, EXOSC2, EXOSC3, EXOSC4, EXOSC6, EXOSC7, F8, FA2H, FAHD1, FAIM, FAM110C, FAM114A1, FAM221A, FAM234B, FAR1, FARSB, FASTKD2, FAT4, FBLN1, FDFT1, FDX2, FEN1, FERMT1, FERRY3, FGD6, FGF9, FHL1, FIRRM, FKRP, FLAD1, FN1, FNBP1, FNIP1, FNTB, FOS, FOSL2, FOXD1, FOXO3, FOXQ1, FRZB, FSAF1, FSD1L, FTSJ3, FUBP1, FUS, FXN, FXYD3, FXYD6, FZD7, G3BP1, GABRD, GAD1, GADD45A, GADD45B, GALNT5, GALNT7, GART, GAS2L3, GAS7, GATAD2A, GBE1, GDA, GEM, GEMIN4, GEMIN5, GEMIN6, GEMIN7, GFM1, GFUS, GINS2, GINS3, GIT2, GKAP1, GLRX, GLRX2, GLS, GNPDA1, GOLGA2, GOLGA8H, GOSR2, GPATCH4, GPC4, GPCPD1, GPD1L, GPI, GPR146, GPR37, GPSM2, GRAMD1B, GRAMD1C, GRSF1, GSPT1, GTF2H2, GTF3C6, GUF1, H1-10, H2AC6, H2BC12, H2BC12L, H2BC9, H3C10, HACE1, HCCS, HDAC5, HEATR1, HECA, HERC3, HIGD1A, HILPDA, HIRA, HIVEP2, HJURP, HK2, HLA-DPA1, HMGA2, HMOX2, HNRNPAB, HNRNPD, HNRNPDL, HNRNPU, HOXA13, HPCAL4, HPSE, HSD17B10, HSD17B6, HSPA13, HSPA4, HSPA8, HSPBAP1, HSPH1, IDH2, IFI27, IFI30, IFI6, IFIT1, IFIT2, IFIT3, IFIT5, IFNLR1, IFRD2, IGFBP6, IL11, IL15, IL1RAP, IL1RAPL1, INPP4B, INSIG1, INSIG2, INTS11, IRF2BP2, IRF6, IRGQ, IRS2, ISG15, ISG20, ITGB8, ITPA, ITPRID2, ITPRIPL2, IVD, JAZF1, JHY, JPH1, KANK3, KAT8, KATNBL1, KBTBD2, KBTBD8, KCMF1, KDELR3, KDM1A, KDM3A, KDM6A, KIF1B, KIF1C, KIF9, KLF12, KLF3, KLF4, KLF7, KLF9, KLHL18, KLHL24, KLHL28, KLHL42, KLK10, KLK5, KLK6, KLK7, KLK8, KMT5B, KPNA1, KRT15, KRT20, KRT23, KRT8, KRTAP2-2, KRTAP2-3, LAMB3, LAMP2, LARP4, LARP6, LARS2, LATS2, LCORL, LEMD1, LEPR, LEPROT, LETM1, LFNG, LGALS3BP, LGALS8, LIFR, LIMCH1, LIN7A, LLPH, LMAN1, LMBRD2, LMO7, LNPK, LONRF2, LOXL2, LPIN2, LRP2BP, LRP8, LRPPRC, LRRFIP1, LSG1, LSM10, LSM5, LTAP1, LTV1, LVRN, LYAR, LYRM2, LYRM7, LYSMD3, LYST, MACC1, MAFF, MAGED2, MAK16, MALSU1, MANEAL, MAP3K2, MAP3K8, MARF1, MARS2, MAX, MBD5, MCAT, MCFD2, MCM10, MCM3, MCM4, MCM6, MCMBP, MDM4, MDN1, MED14, MEF2C, MELTF, METAP2, METTL13, METTL21A, METTL25B, METTL2B, METTL8, MFSD12, MGAT4A, MIB1, MIMS2, MIS18BP1, MKI67, MKRN1, MLKL, MMACHC, MMRN2, MMUT, MOCS3, MORC3, MORC4, MORF4L2, MOXD1, MPHOSPH9, MRPL20, MRPL30, MRPL35, MRPL36, MRPL4, MRPS12, MRPS16, MRPS23, MRPS25, MRTO4, MSI2, MSTO1, MSX2, MTARC1, MTERF4, MTHFR, MTMR11, MTRES1, MTRR, MTURN, MXD1, MXI1, MYBBP1A, MYCBP, MYH15, MYO5C, N4BP2, N4BP2L2, NAA25, NAA38, NAA40, NAA50, NABP1, NAGPA, NAMPT, NAPEPLD, NASP, NCBP1, NCDN, NCLN, NCOR1, NDE1, NDRG1, NDUFAF4, NDUFS1, NDUFV3, NEBL, NEK2, NFIL3, NGEF, NGLY1, NIBAN1, NIFK, NIP7, NIPA2, NLK, NME5, NMI, NOD2, NOL3, NOL6, NOL7, NOL9, NOLC1, NOP16, NOP2, NOP56, NOP58, NOP9, NPHP3, NPNT, NR2F1, NR3C2, NR4A2, NRG1, NRP1, NSUN2, NSUN6, NUAK1, NUCB2, NUDCD1, NUDT5, NUF2, NUFIP1, NUP58, NUP98, NUTF2, NYAP1, OAS3, OASL, ODC1, OGFOD1, OLFM1, OLFML2A, OPN3, OR51B4, ORC5, ORM1, OSER1, OSMR, OTUD1, OTUD6B, P4HA1, P4HA2, PAFAH1B1, PAG1, PAK1IP1, PAN2, PAQR5, PAQR8, PARD3, PARP12, PARP9, PARVA, PATJ, PAX6, PBDC1, PC, PCGF5, PDCD11, PDCD2, PDCD2L, PDE12, PDGFA, PDK3, PDK4, PDLIM3, PDSS1, PEAR1, PELI1, PELI2, PER1, PER2, PEX26, PFKFB4, PGAM5, PGK1, PGP, PHB1, PHC2, PHF1, PHF20, PHF3, PHLDA1, PHTF2, PIGM, PIGW, PIK3C2A, PIK3R3, PIM1, PIN4, PITPNA, PITX2, PJA2, PLAUR, PLEKHA2, PLEKHH2, PLK2, PLOD2, PLRG1, PLSCR4, PMEPA1, PNISR, PNN, PNO1, PNPLA8, PNPO, PNPT1, POFUT2, POFUT4, POGLUT1, POLE2, POLE3, POLI, POLR1B, POLR1E, POLR1G, POLR3B, POLR3C, POLR3K, POP1, POP5, POU6F1, PPARA, PPARGC1B, PPFIA4, PPIF, PPIL1, PPP1R3B, PPP2R1B, PPRC1, PRDM1, PRDM10, PRELID1, PRF1, PRKCA, PRMT2, PRMT3, PRMT6, PROM2, PRP4K, PRPH, PRSS16, PRXL2B, PSAT1, PSD3, PSMA2, PSMA5, PSMB10, PSMC2, PSMD12, PSME3, PSMG1, PSMG4, PTCH1, PTEN, PTGER4, PTGS1, PTGS2, PTPMT1, PTPRH, PUM3, PURB, PUS1, PUS7, PWP1, QDPR, QRSL1, QTRT2, RAB35, RAB36, RAB40C, RAB5IF, RABEPK, RALGPS2, RANBP2, RAPGEF4, RAPH1, RARA, RASA4, RASGRP2, RBAK, RBM14, RBM17, RBM19, RBM39, RBM45, RBP1, RBPJ, RCL1, RDH10, RDM1, REEP5, REL, REXO2, RFC3, RFTN1, RFX3, RFXAP, RGS17, RHEBL1, RHOQ, RIGI, RIMKLA, RIOK3, RIOX1, RIOX2, RNASE4, RNASEH1, RNF19A, RNF24, RNF38, RNMT, ROCK2, RPL27A, RPP40, RRAGD, RRAS, RRP15, RRP36, RRS1, RSBN1, RTN2, RTN4IP1, RUNDC3B, RUNX2, RUVBL1, RWDD4, RXYLT1, RYBP, SACK1H, SAMD9, SAMHD1, SAP30, SAR1B, SAT1, SBF2, SCAF11, SCAI, SCAPER, SCARA3, SCFD2, SCLY, SCO1, SCO2, SDAD1, SDF2L1, SDHAF4, SDR16C5, SDSL, SEC23IP, SEC24A, SEC24D, SECTM1, SEMA4B, SEPTIN4, SERPINB1, SERPINB5, SERPINB9, SERTAD2, SESTD1, SETD6, SETMAR, SFPQ, SGCE, SH3RF2, SHOX2, SIGMAR1, SIRAL1, SKIL, SLC10A4, SLC12A2, SLC16A1, SLC19A1, SLC25A13, SLC25A37, SLC2A12, SLC2A3, SLC2A6, SLC35E1, SLC35G1, SLC36A1, SLC3A2, SLC40A1, SLC43A3, SLC4A7, SLC6A6, SLC7A2, SLC7A5, SLC7A6, SLC9A1, SLCO4A1, SMAD9, SMAGP, SMC4, SMIM14, SMIM7, SNAPC5, SNRNP25, SNRNP40, SNU13, SNX16, SOCS3, SOCS4, SORD, SP110, SP4, SPAG1, SPAG4, SPAG9, SPARC, SPIN3, SPRTN, SPRY1, SPTBN1, SREK1IP1, SRGAP2B, SRGAP2C, SRI, SRM, SRP19, SRPRB, SRSF1, SRSF2, SRSF3, SRSF6, SRSF8, SSBP2, SSBP3, SSH1, SSR3, STARD4, STAT1, STC2, STON1, STOX2, STX3, SUB1, SUOX, SUPT7L, SUSD2, SUV39H2, SYNCRIP, SYNE3, SYNJ2BP, TACSTD2, TAF9B, TANC2, TARDBP, TASOR2, TBC1D24, TBC1D30, TBC1D32, TBC1D8B, TBX18, TCAF1, TCEA3, TCF7L1, TCN1, TEFM, TENT5A, TENT5C, TESK2, TESMIN, TEX261, TFB2M, TFDP1, TFPI, TFRC, TGFBR3, THAP9, THBS1, THEM4, TIGAR, TIGD5, TIMM10, TIMM10B, TIMM13, TIMM17A, TIMM22, TIMM23, TIMM8A, TIMM8B, TIPIN, TLCD4, TLE6, TM4SF18, TMEFF1, TMEM107, TMEM120A, TMEM126B, TMEM138, TMEM139, TMEM144, TMEM158, TMEM165, TMEM167A, TMEM177, TMEM201, TMEM248, TMEM33, TMEM39A, TMEM50A, TMEM50B, TMEM61, TMEM65, TMF1, TMT1B, TMTC1, TNFAIP3, TNFAIP8, TNFRSF10D, TNFRSF11A, TNS4, TOE1, TOMM40, TOMM40L, TOMM5, TOP6BL, TOR3A, TP53I3, TP53INP1, TPCN2, TRAF4, TRAK1, TRAPPC10, TRAPPC13, TRIM14, TRIM35, TRIM6, TRIM9, TRIP13, TRIQK, TRMT10C, TRMT6, TRNT1, TRPC1, TRPM2, TRUB2, TSC22D3, TSEN15, TSEN2, TSFM, TSLIG3A, TSPAN7, TSPYL4, TTC17, TTC39C, TTL, TTPAL, TTYH2, TWIST1, TXLNG, TXNDC16, TXNDC9, TYW2, U2SURP, UBALD2, UBAP2L, UBE2D2, UBE2F, UBE2Q1, UBIAD1, UBLCP1, UFM1, UHRF1, UMPS, UNG, UPK1A, UQCR11, UQCRB, URB1, URB2, UROS, USP28, USP34, USP37, UTP14A, UTP15, UTP20, UTP4, VEGFA, VIM, VMA12, VMA21, VSNL1, VTI1A, VWA5A, WARS1, WASF2, WDR3, WDR35, WDR36, WDR4, WDR45B, WDR54, WDR73, WDR77, WIPF2, WNT16, WNT3, WSB1, WTAP, XPO5, XRN1, XYLT1, YAE1, YIPF5, YIPF6, YKT6, YME1L1, YOD1, YPEL1, YPEL5, YRDC, YTHDC2, ZBED2, ZBTB10, ZBTB18, ZBTB2, ZBTB41, ZC3H14, ZC3H6, ZC3HAV1, ZEB1, ZFP36, ZFYVE19, ZMPSTE24, ZMYM2, ZMYND19, ZNF124, ZNF165, ZNF217, ZNF268, ZNF292, ZNF320, ZNF326, ZNF395, ZNF451, ZNF467, ZNF469, ZNF544, ZNF555, ZNF587B, ZNF652, ZNF70, ZNF780A, ZNF83, ZNHIT2, ZNRF1, ZWILCH, ZXDC
Column: MSB-13-940-s004.xlsx-Table-symbol
Caption: expressed in CDK4/6‐kd versus control cells (718 upregulated, 592 downregulated; Fig 4A; see also **Table EV2**)  Table EV2  Click here for additional data file

Paper: PMC5658703
